Gene lists read by software from the paper's tables and supplementary files (Rummagene). Names were converted to human gene symbols, whatever the organism studied; row order is not kept.

Genes (29): CCR3, CD28, CD3D, CD3E, CD3G, CD4, CD69, CD86, CMIP, CSF2RB, CTLA4, FYN, GRB2, HLA-DMA, HLA-DMB, HLA-DOB, HLA-DPA1, HLA-DPB1, HLA-DQA1, HLA-DQA2, HLA-DQB1, HLA-DRA, HLA-DRB1, HLA-DRB3, HLA-DRB4, HLA-DRB5, ICOS, IFNG, IFNGR1
Column: v1.xml-TABLE_1-Transcript

Genes (20): IL10, IL10RB, IL12RB1, IL15, IL18, IL2RB, IL4R, IRF1, ITGB2, KLRD1, LAG3, LAT, NFATC1, NFATC3, NFKB1, PTPN22, STAT1, STAT6, TRAT1, ZAP70
Column: v1.xml-TABLE_1-Transcript_1

Genes (14): CSF2RB, CTLA4, FYN, HLA-DMA, HLA-DPA1, HLA-DQA1, HLA-DRA, HLA-DRB1, HLA-DRB3, HLA-DRB4, HLA-DRB5, ITGB2, NFATC3, STAT6
Column: v1.xml-TABLE_2-Transcript

Genes (26): CCR3, CD28, CD4, CD69, CD86, CSF2RB, CTLA4, FYN, GRB2, HLA-DRA, HLA-DRB1, ICOS, IFNG, IL10, IL15, IL18, IL4R, IRF1, ITGB2, NFATC1, NFATC3, NFKB1, PTPN22, STAT1, STAT6, ZAP70
Column: v1.xml-TABLE_3-Candidate_gene

Paper: PMC3176804
